Source: Rummagene, which extracts columns of genes from supplementary tables. Genes are given as human symbols even where the study used another organism, and not in the table's order.

Genes (897): KBTBD2, STXBP2, DMTF1, LRRC40, ZNF300, RAD51, IL17RB, TIMM13, DR1, RORA, NEMP1, YBX3, TAPT1, CNPPD1, DNAAF5, SPIN1, RICTOR, ARMC2, EEF1A2, RCN2, ZNF28, MARCKS, TCF4, WEE1, NOVA1, JUN, MAT2B, TMEM123, XPC, NKX3-1, SPRED1, PDPR, CSF1R, INPP5D, RPL39, MSI2, NAA16, TRIO, CCT2, POGLUT3, ERGIC1, ABCC4, RAP1B, CPD, RPAP1, SNAP29, EXOSC2, TLE4, BCL6, FGL2, EGFR, AP1G1, DBN1, KANSL1, HK2, SLC35F2, BCL7C, E2F2, MIDN, CCDC137, MOV10, ZNF273, DAG1, PEBP1, SUZ12, PAK2, B4GALT1, TMEM33, RAB6A, VCAM1, CD81, VANGL1, GLIPR1, NR1H3, FAR1, CDV3, HMGCS1, MRPL18, MMS22L, IGF2R, GMPS, SOCS6, DENND1B, CRAT, THOC7, SMAD4, HSPA4L, EIF3C, TSPAN14, POLR1G, SLC25A19, FADS1, UBE2H, QRICH1, CDK5, CNOT10, GNL3L, UGDH, CHD9, IKBKE, KLHL5, CDC73, ATP6V1H, FOXK1, XPO1, DNMT1, METAP2, RIF1, RBAK, AKR1C3, PCYOX1, MITF, AGTR1, NCAPD2, PDK1, RETSAT, OSTM1, CTLA4, CSNK1G2, HHIP, CBL, ITK, PPP2R2A, COLGALT1, AKT1, MKLN1, S1PR1, ZNF652, ZBTB18, SP1, NOS3, SLC27A2, GRPEL1, KIF3A, CEP41, TMOD3, EOGT, DIPK2A, MMP16, CCL2, CSNK1A1, LPL, FSTL1, RAB6C, PLEKHA5, SSX2IP, CARS2, MEF2A, PSAT1, FEZ2, PCCA, INA, CCR9, ATG3, FUBP1, MYLK, WDR11, PRSS21, IKBIP, PACSIN2, NFAT5, VPS35L, CPEB4, SLC12A4, CKAP5, TRIM32, DIAPH3, HAX1, CNOT6, POLE4, HNRNPA3, PSME4, CNOT9, TACSTD2, SRPK2, SYPL1, STRBP, GAPVD1, OGFOD1, PDAP1, PUS7, RAB11FIP2, SEC24B, THRB, TDRD6, SMARCD2, ANKRD12, MAPK13, GOLT1B, TNFRSF10A, SAP30L, PRAF2, MEIS1, MAP3K10, INTS4, XPNPEP1, ZNF678, EEF2, TP53INP1, SEL1L, WBP1L, UBXN2B, RAB27B, WNK1, OSBPL10, INTS7, FGF7, PTEN, EIF3CL, RNF123, MCAM, RP2, IFT25, FNDC3B, PIK3R1, TFPI, SMAD1, PPFIBP1, HAL, KANK2, OVCA2, MCM8, CNNM3, MTREX, OBSCN, RBM42, EPRS1, MACROH2A1, SARAF, TWF1, EIF3F, NMD3, AURKB, GET1, F5, LSM3, RPTOR, CASP3, CYFIP1, QPCTL, ZNF148, KCNN3, STAT3, SRSF2, PTAR1, CNOT12, ZNF468, MSH6, PHACTR2, ASPH, PPM1G, PPP5C, KIF22, EIF4G2, ZIC3, ADH5, KDM1A, CEP83, NCKAP1, SLC39A10, FAM91A1, FAM177A1, RPRD1A, YWHAZ, SGPL1, SLC35A1, DEGS1, GEN1, ARL5B, CARD11, CUTA, EEF1E1, VAV2, ARFIP1, IFT38, DDX10, CTNNA1, CLTA, KDM3A, SH3BP4, LCLAT1, CHAF1B, ZNF611, SKIC3, INTS10, LUC7L3, VPS4B, CSNK1A1L, PGRMC2, TRPS1, NOB1, SOCS3, ZNF98, INTS8, GAR1, CTNNB1, FYRD1, CARS1, ZBTB38, EIF3J, UBR4, ZNF207, ZFP36, ECI1, FAM199X, LDOC1, TXNRD1, FAM3C, SANBR, SIN3A, GNPNAT1, CDK2, L2HGDH, CPT1A, PDE3A, GEMIN5, PCNT, IL6, CEBPB, ETS1, TYSND1, TBCA, GPM6B, LNPK, VBP1, REV1, TBC1D14, TWSG1, NEU1, NAMPT, MBNL3, UAP1, GNB4, EIF3A, BET1, SLC30A1, UBTD2, UBQLN2, HIF1A, NES, EIF4E2, PALS1, PNPT1, GALC, LIN7C, AAK1, SERTAD2, DYNC2H1, UQCRFS1, S100A11, ARL5A, PHF6, PLK1, GMPPA, EIF2B2, CHD8, RAB2A, RIOK2, PSME3, NSA2, SLC25A40, HLA-DPA1, CDC40, ARL10, DEK, DDRGK1, SELENOT, OSBPL9, PSIP1, DDB2, ZNF384, DSG2, TM6SF1, KRT6B, NEUROG1, MRPL16, SLC7A11, CEP55, ZSWIM6, PALD1, STX5, LUZP1, RAB34, RUNX2, NFATC2IP, PTMS, CORO1B, PDCD4, NUP155, FBXW7, MARF1, PDLIM5, DHCR24, FOXO3, MYO6, GHITM, TSLIG3B, TXNDC12, RAB3B, TNFAIP2, UBE2J2, CDK4, COL4A2, CHURC1, PLXND1, TCEA1, BPNT2, WWC1, SAMHD1, KCTD3, CYP51A1, CDH13, SLC11A2, SSH2, ACOT7, ELK4, EHD1, MORC3, TERF1, KCTD5, RAB5C, P3H3, TBC1D8B, MAFB, DOCK1, CMSS1, PALLD, SNTB2, CHD7, GOLPH3, PACSIN3, ANXA2, JUNB, ZNF248, ZNF561, RING1, USP8, CAMTA1, SLC33A1, FAM76A, STAG2, TTC8, PPL, FGF2, NAA25, ZNF714, FOS, MYO1E, FCAMR, CCND1, DCAF10, MYC, PNPLA8, OLR1, TPD52, FADD, TMT1A, ARGLU1, SPECC1, RAPGEF2, CDC37, ZNF254, ZNRD2, FLNB, OXNAD1, TLCD5, BAG5, TJP1, ARL15, CFL2, SH3PXD2A, NOTCH2, SLC1A5, CD109, HBP1, INPP5A, ZNF431, UBE2G1, PKIA, SUPT5H, PDCD10, MRPS34, MMUT, DPP7, RARS1, BRPF3, THBS1, CISD2, LONP2, DHX40, PICALM, SSU72, RAC1, MRPS27, ERI1, GNA13, CDKN1B, BCAT1, MAP3K14, UGT8, MAN1A2, ETNK2, AGTRAP, RTF2, CLIC4, SMAD3, CTNNBL1, KLHL28, N4BP1, ARL6IP5, EXOC3, RAB23, NAA50, CDC42BPB, SPCS1, OTULIN, CIAPIN1, PIK3CA, FUBP3, HSDL1, FITM2, HOMEZ, ATL2, MYBL1, NUP42, IFIT5, KMT5A, TICAM2, MTFMT, CLTC, CSE1L, LARS1, AIFM1, ATPAF1, KRCC1, WNT5A, PELI1, UBL3, DCAF7, PAXBP1, TAB2, HERC4, ARPC3, GCLC, PAPOLA, PNPLA4, ADAMTS4, LTN1, PLAUR, RAPH1, HSD17B7, MTARC2, ABI2, ITGB5, RBPJ, CLINT1, BTBD1, MYO10, MTARC1, LPGAT1, MEX3C, PRRC1, TRAM1, MTNAP1, VCPIP1, SLC38A5, MXI1, PYGL, NUCKS1, TOMM20, TOMM34, IL13RA1, PRKCI, LNX2, CCND2, NT5E, MYD88, ATP6V1C1, TIMM8A, DPY19L1, NR3C1, RAI14, HSD17B12, DDX3Y, SYNE2, ZNF236, GPAM, YEATS2, ANAPC16, PBRM1, EXOC2, SNX6, ZNF160, ARFIP2, MEST, MBLAC2, MYB, CHRDL1, AIMP1, GPT2, CARHSP1, GCFC2, DMD, SEPTIN11, UBXN1, TYRP1, PTPRJ, GANAB, VPS18, SLC30A7, PTN, HTRA1, PLS1, PSMG1, CHAF1A, MTAP, SERGEF, TMX3, CCNT2, POLR1B, ADAM10, MRS2, KLF9, SDCBP, EPB41L2, ZNF493, ABHD16A, CDKN2A, STRN3, COPS3, DDX17, EDN1, GCSAM, ITGB4, POLE3, TCF12, SRSF1, NCAPG, ASNS, LY6K, MECP2, CDH6, ZNF500, MOSPD2, NSD3, CCDC82, SHANK2, UBA3, WDFY1, IL2, PAM16, C3orf18, FLNA, PODXL, HIVEP2, APAF1, KIF14, UFL1, CNDP2, TADA2B, ARID2, ALDH3A2, SIRT1, VEZF1, STAT1, CSRP2, DNAJC19, NHERF2, EIF4A1, EIF3G, JADE1, RNF2, GNAS, RAD1, ZKSCAN1, CDH2, JUP, ZNF260, ANPEP, MFF, ARL8B, XPR1, HDHD5, MYO1D, AURKA, MYG1, AKAP10, FLT1, TTF1, PCCB, MTHFD2, SOX6, SOCS1, SECISBP2, UBE2D2, NOLC1, RO60, DRAP1, CUL4B, EZH1, YARS1, MATR3, ERBIN, LCORL, GLIPR2, CAB39, LRIF1, TNPO1, SCD, WDR82, PHC2, SMAD2, POLR2C, EDEM3, NFKB1, TMTC3, CIAO1, VPS36, ZNF644, CIAO2B, FKBP3, RPS20, APC, CALU, RBM22, AGL, FLI1, MAPK14, UBE2D3, MARVELD1, RAB6D, ALDH9A1, MAVS, TRAK1, PHGDH, GSK3B, ICAM1, IFNGR1, TPRKB, TSHZ3, TGM2, CLDN1, UBA2, RHOA, PRKAR1A, CS, PRKAR2A, RTN3, SKI, NFYC, UQCRB, SCAMP1, DNAJB1, FASTKD1, RAD23B, ESRRA, CBR4, ASB6, JARID2, TRIM24, SLC7A1, VHL, PLEKHA2, MIA2, BACH1, LRRC59, CAT, ERMP1, TMBIM6, BUD31, CREBRF, ANKFY1, TPBG, ENTPD1, IER3IP1, GLG1, CBFB, ALDH5A1, NSUN5, TFAM, PDE12, SACM1L, PAXX, PEA15, CD36, NARS1, ATXN10, CYP2U1, INPP5F, MLH1, GABARAPL1, SMARCA4, ZNF703, RAB14, SLC39A14, KRAS, MPZL1, TAF5L, ANTXR1, AKR7A2, GATM, MSH2, CAB39L, RRM2, CCN1, PSEN1, ZNF83, FDFT1, SWSAP1, ADD3, KLHL42, UPF2, STIM1, EIF2B5, PKN2, RHEB, NASP, RAB3IP, DNAJC2, TFCP2, SMAD5, NUP62, EXOC7, ALDH1A2, MUS81, OXCT1, PFDN4, CDK5RAP3, CUX1, PCDH9, DOCK4, LAT2, RDH13, INTS6, UBQLN1, COG2, DCUN1D2, MPP2, ZNF492, POGLUT2, BRI3BP, CYP1A1, FMNL2, VAMP3, MASTL, UBE2J1, IPO8, ACOX1, FOXE1, TPP2, AGRN, RCOR1, LUC7L2, RAB30, IRF2BP2, ATP13A1, FAM120A, AXL, RGL1, GLB1, CHTOP, TMEM167A, ECPAS, PATJ, CTSA, CREB3L2, FMNL3, MGST2, FAM135A, AGO4, PHF14, KPNA5, FIP1L1, CHRAC1, AMIGO2, KRT80, ACTR2, JCHAIN, LEMD3, DET1, SELE, TRMT1, RSF1, CXCL8, RREB1, ZKSCAN5, DOK2, TSPAN3, EIF3E, RRAGA, SPI1, TRIP13, STRN, STK24, SMARCE1, CD68, MECR
Column: Data_Sheet_1.xls-hsa-miR-155-5p-Target_Gene
Caption: predicted 904 miR-155-5p target genes, 262 miR-18a-5p target genes, and 1220 miR-93-5p target genes (**Supplementary Table 2**)  Click here for additional data file

Genes (260): TLE3, RNF146, PI4KB, MAP7D1, ZNF460, DCAF7, AHRR, RBPJ, CA13, LARGE1, RAB23, CUL4A, SERBP1, CDC20, EOLA2, CA12, TIMM50, EZR, RBM38, AS3MT, TXNIP, DCAF4, ZC3H18, SMAD3, TOMM20, UTP14C, DCTN2, ZFP36L2, TNRC6B, WAC, TCP1, NBEA, ZNF367, FEM1C, TNFSF11, MAPK13, CKAP5, TMUB2, UBL5, MDC1, POGK, ZNF670, ZNF703, SLC25A37, PHLPP1, RNLS, MEF2D, TNFAIP3, RDH10, HOXA9, ACAP3, CCND1, GLRX5, SERTAD3, RPS6KA5, RNF157, DDAH1, PPIA, HIF1A, SRSF6, PTCHD1, MOB4, PLA2G2F, UBQLN4, ARVCF, ZNF132, RAD51AP1, STX12, IFNAR2, CANX, FBXL3, RPL7A, CAD, TSC22D3, VPS37A, PDE4D, ARPIN-AP3S2, NEDD9, THRA, UBC, ZNF507, ZNF33A, SLC25A28, ZSWIM6, VPS18, BLTP2, ORAI3, ATM, WWTR1, TWF1, ESR1, CDK19, SUPT7L, TUT1, HNRNPR, DICER1, FAM120C, GNAS, CCT6A, ETFA, DCUN1D3, TBPL1, PON2, ARF6, SDC4, ZMYM3, ALG14, F3, FAM3C, DDX5, GDAP2, FCGR2B, SMAD2, SYPL1, AFF4, TNPO1, DAAM2, HMGCS1, PNPO, ZNF678, ACTL6A, KHDC4, GNL1, MSL3, PCNP, RAB5C, PELP1, PKMYT1, MBD1, JMY, IRF2, ATPSCKMT, TSR1, ZMYND8, CLN8, PAFAH1B1, MCM5, STK4, UBE2G1, NEO1, MYLK, TP53, RTL8A, RORA, SMCHD1, DIAPH1, IGHMBP2, EXPH5, HERC1, EFCAB14, PARD6B, RLIM, IRGQ, LRRC41, RAB5A, CCNL1, RASSF3, PAPSS2, CRB1, HSF2, ERRFI1, MATR3, PTEN, RACK1, GCH1, ISCU, PSMB5, GABPA, NCOA6, DCTN5, SP100, ZNF770, PSAT1, EEF1A1, SEC61A1, DCAF8, EEF2, ZNF711, SOX12, PPP1CB, TCEA2, SPEN, AP3S2, TGFBR2, RICTOR, CEMIP2, SON, RNF4, POPDC1, CDCA5, RABAC1, PCNA, TRAPPC1, LIN54, CTDSPL, CSRNP3, ID4, ADAM15, RPL9, XYLT2, TRIM35, EIF4EBP2, ACIN1, NR3C1, BCL2, VMA21, NR1I2, PIAS3, LMNB2, CRIM1, PCDH9, KLHL3, IRS4, SASS6, NACC1, YBX3, RNF138, NCOA3, SYNM, MID1, ZNF708, ZBTB47, UBTD2, RAP1A, SLC36A1, PNISR, ATP1A1, TXNDC15, PDIK1L, BDH1, LRIG3, MRPL35, ZFAND5, COX7B, BCL2L10, IGF2BP2, SAR1A, CCN2, TAOK1, MCRIP2, ETS2, CIZ1, CREBL2, B4GALT1, FAS, ITM2C, ABR, VCP, RUNX1, SEC24B, AHI1, AGFG1, VCF1, GATAD2A, SMAD4, ZNF585B, DNMT1, ITGA2, GIGYF1, MXD3
Column: Data_Sheet_1.xls-hsa-miR-18a-5p-Target_Gene
Caption: predicted 904 miR-155-5p target genes, 262 miR-18a-5p target genes, and 1220 miR-93-5p target genes (**Supplementary Table 2**)  Click here for additional data file

Genes (1212): RBM41, FKBP7, TTC9, NUP205, ENTPD7, E2F5, KIAA0513, DNAJC10, ZNF597, RIF1, PGAM1, MIDN, HDDC2, PPP6C, NPNT, ATG16L1, WDR37, APBB2, CABLES1, SCAMP5, CNOT4, MSANTD4, SLC30A1, ISOC1, MPG, ANKFY1, LDLR, DUSP18, RFC3, CAMTA1, CAV2, UBE2V2, LEPROT, ZNF385A, GPN3, TCF4, ELAVL1, MTRFR, TXLNA, RRM2, PTPN4, INPP5F, RMND5B, RND3, FMNL2, KCNMB1, KMT5B, FHDC1, ATP2B1, MORC1, POLR3A, GRK7, ZBTB21, SPIB, ERAP1, KLRD1, POLR3G, KLF3, DCPH1, SERINC1, REST, DIS3L, GAPDH, MPPE1, CYCS, CROT, LIMK1, BTN3A3, COX19, EXO5, MYO19, PXYLP1, TMEM138, NUP107, TELO2, ZNF180, TCF7L2, ISCA2, TBCC, HUWE1, SNAP47, MGLL, RPL7A, SH3BP4, DPP8, MXI1, RNF34, FAM117B, KLHL27, BZW1, FAM3C, ZNFX1, CXCL8, MINK1, SEMA4B, LIAS, KDM6B, MLXIP, TMEM267, PGP, SENP1, ELK4, EMC1, POLR2A, EPHA4, UBE2J1, LAMC1, PARD3, SACK1D, GOLGA1, ZBTB5, SEMA7A, STAT3, RAB8B, HSPA8, MFSD8, RAN, UPF1, FEM1B, NR4A1, TSR1, STX16, HNRNPR, ATP6V0E1, TUT1, CBX1, SNX9, USP48, SLC19A1, KLHL15, IFNAR1, SERF2, SSH2, RPL30, ORAI2, SLC25A44, AKR7A2, HIF1A, C14orf119, DSTYK, MSH3, ZNF454, AFF1, GAB1, ETF1, TMEM134, SMG6, ACER2, MTF1, GAK, NBEAL2, CIT, CBX3, TNKS2, SGPL1, RAPGEF4, CEP43, BCL2L2, DNM1L, ZNF426, LOXL1, KLF11, TNFRSF21, TAF4, MFSD2A, TRAPPC2, XBP1, POLR1B, BCL2L11, FXYD5, MAVS, PNPLA4, C5orf22, PPP1R15B, CNOT7, EEA1, MTPAP, WDR1, PHAF1, PRKACB, TSN, RRAS2, E2F3, ARHGAP42, SEC23IP, RAB12, PXK, GTF2H3, SLC25A46, CALCOCO2, PTP4A1, ZNF532, ALDH9A1, GPR183, TMEM131L, TPK1, RYBP, SGTB, B2M, VEGFA, C18orf32, MYLIP, SAMTOR, SESN1, CEP170, KPNA6, RABGAP1L, ZNF264, ENTPD4, USP3, TMEM242, N4BP1, NEK8, SUSD6, RPF2, FIGNL1, LUZP2, TRAF3IP2, KLB, RANGAP1, RAB22A, MED18, ZNF70, KCNB1, LRIF1, DAPK3, EEF1A1, ZNF354B, NIPA1, LAMTOR1, NACC2, TMEM67, AKAP11, FOXJ2, RTN2, HECA, PKD2, REEP5, LRP3, MZT1, DCTN4, PI4KA, UBXN2A, DDHD1, F3, HOOK3, OSTM1, NUP35, BTBD7, TRIP10, EREG, CEP72, GNB5, NAA30, GPR137B, PSMD4, SOX4, DCTN1, TOLLIP, MAP3K2, FBXO21, YTHDC1, GRK3, ZNF785, ZNF800, MICOS10-NBL1, TPM4, UNC45A, CD164, TMX3, PVR, TET3, RORA, KCNA7, CXorf38, M6PR, ZBTB18, UBN1, SSX2IP, SP4, LRRD1, HMBOX1, UBE3B, USP16, CCDC47, GRID2IP, FASN, DDX5, CSNK1G1, VAMP7, CSNK1A1, KMT2D, SLC5A3, FAH, ZNF12, VMA21, KLF10, TBC1D20, NCOA3, GABBR1, DUSP8, MAPKAPK5, MED21, SANBR, EGR2, TMBIM6, ZNF665, MTSS2, ARL1, UBFD1, STX4, LPAR2, OTUD4, DMAC2, BTG2, BTG3, SPCS1, FCHO2, CEP104, A1CF, PYGL, ZNF202, GTF2H2C, SUCO, SLC29A2, HMGB3, DPP9, MT-ATP6, ZNF682, HOXD11, TENT4A, DPYSL2, CLEC12B, ZBTB25, CMTR2, GID4, CADM2, TPRG1L, WIPF2, CCT8, RABEP1, SOD2, CPOX, DAB2, KPNA2, DNTTIP2, PDRG1, COIL, NPEPPS, CDHR1, MAPK1, MAP3K3, MYO1F, NFATC2IP, HMGB2, ZNF174, TMEM200C, POGK, PLEKHO2, GPS1, PBX3, ARL9, ZBED1, ABCG8, NIBAN1, CCDC88C, LHFPL2, ZNF384, MIMS1, RAB3IP, FNBP1L, CNOT12, DSPP, RNF216, DYRK2, ITPA, SRSF2, ANKRD33B, DNAJB4, LAPTM4B, ZNF107, RHOC, WEE1, HYPK, LAPTM4A, FMNL3, TLCD3A, ARIH2, PANK3, RPL17, QSOX1, GRB2, PMAIP1, STYX, RNF19B, MTMR9, NBPF15, PNRC1, HYCC2, ESR2, ANKS4B, BICD2, ARAP2, SIK1, CCL5, TAF8, ACOT9, OCRL, C15orf40, NRBP1, FEM1A, MIXL1, RFK, MCM5, HOOK1, PAFAH1B1, BMP2, SNX16, PDHB, TUSC2, ERLIN2, OCIAD1, ZNF652, ZIC2, TRIM32, PPAN, XYLT2, CLN8, EMSY, POFUT3, ZNF35, TOPORS, CHD9, H1-0, RNF145, CCDC198, SAMD4B, ANKIB1, UBE2Q2, GBP3, RAB10, HBP1, FICD, C3orf38, ZNF578, GPAM, KLF9, CDIN1, RUNDC1, EPHA7, BAGE5, ZFYVE26, GPR157, SLC35F6, PARD6B, SCAMP2, YWHAQ, DDX46, SF3B3, GLI3, ULK1, FBXL5, CLOCK, CHURC1, ATL3, CPS1, GNS, KLF6, BMP8B, H2BC5, CERCAM, NUP188, TADA2B, RPL17-C18orf32, FBXO31, TMEM123, PRXL2A, BTF3L4, PEAK1, NARS1, ZNF417, RAB30, BHMT2, ELAC2, FJX1, SMAD4, IPO5, VAT1, ELAVL2, BAG2, PFKP, ATG2A, PRPF8, CPT1A, POLM, ZNF514, SYNJ2BP, VPS26A, CDKN1A, VPS53, IRF1, LASP1, LLPH, PFAS, DHODH, PCBP2, WDR33, WNT2B, TIMM17A, PEA15, NUP58, ACBD5, ACIN1, HAS2, ZNF93, TSG101, DCTN5, SON, MIDEAS, ARHGAP12, RGMB, MCC, ZC3H7A, TXNIP, FAM241A, SREK1IP1, RBBP7, DNAJB9, TNRC6A, TMEM168, SMIM13, TRAM1, RAB42, GIGYF1, RPS6KA4, ICAM1, PRPF4, BTBD10, ATXN1, CEP57, ANKRD12, STX6, ARHGAP35, NPAS2, PHC3, VCPKMT, SESN3, GABPB1, ORAI1, SH3PXD2A, IER3, AP1AR, TAX1BP1, TRPC4AP, SH3BP5, PIP4K2A, RNASEH1, PKMYT1, ATAD2, DCTN6, PKNOX1, ZBTB41, PHTF2, HPS1, USP28, C2orf69, MED16, DEGS1, TXK, SAMD12, FOXJ3, C6orf62, PLAGL2, ARCN1, POFUT1, PCNX2, SPATA2, CDIPT, WNK3, NABP1, SOCS7, PBXIP1, RESF1, NFIB, RPA2, CERS2, ASB1, CRCP, DZIP3, NETO2, ZSWIM1, ATP5F1B, NUBP1, SERF1B, ICA1L, NDEL1, TRAK1, CHAF1A, TRIOBP, TMEM9B, KATNAL1, MLLT1, KCNK6, MARCHF6, PLEKHM1, CAPZA2, EGLN3, SKIL, GATA6, ITCH, CBX5, SHOC2, CAPRIN2, FRS2, RMDN3, CFL2, DENND5B, MASTL, PFKFB2, XIRP2, CLIP4, MYO1E, POLE, AGMAT, MED13L, BRI3BP, SESN2, MAPK9, ACVR1B, NTHL1, DRAXIN, PRRG1, EEIG1, ANKH, MDM2, ENPP5, PAPOLA, KIFBP, SEC16A, COQ2, HERPUD1, UBE2L3, NR2C2, TMEM167A, TMEM127, ZNF280C, AGO3, STK17B, PRNP, LYST, FZD9, PTEN, WASL, GNA12, SLC7A11, BKGD, ACADSB, SOWAHC, MAK16, TYW5, EIF4G2, XTBD1, PPP3R1, KDM3B, SERTAD2, CAP1, CAMK2N2, TLE3, MRPS10, LNPK, MELK, CSDE1, SGMS1, ZBTB3, AGO1, BIRC5, TRIM65, WDR53, TGFBR2, FBXL7, RBM12B, TSPAN6, PDE3B, USP32, MYC, GATAD1, CCND1, C6orf120, FYCO1, EAPP, TBL1XR1, SMOC1, BMPR2, AP2A2, ZNF76, TAF6, ZMIZ1, RPL27, MYLK3, LYSMD3, PRIM1, SH3GLB1, ADARB1, VTI1A, DNMT3B, DDX39B, NFAT5, UQCRC1, NUFIP2, PDCD4, TNRC6B, H2BC11, ACOX1, TGFB1, BTN3A1, AP1G1, KIAA0232, RUNX3, CNOT6L, USP21, RCCD1, MKRN1, FEZ2, DORIP1, H4C15, ZNF7, VLDLR, DNAJC28, YOD1, REEP3, SLAIN2, KLHL20, C17orf75, DNAJB6, CREBRF, ZYG11A, PPP1R3B, ARHGAP1, NHLRC3, MAP3K13, GPRIN3, PPP6R2, KCNJ8, CCDC6, ITGA2, ARSJ, CHIC1, PSMD11, PCMTD1, IQSEC1, YIPF4, PDPK1, GEMIN8, CPPED1, HNRNPM, GNAS, PTGES3, MMP3, MYO9B, WDR73, OSR1, H2AC25, FHIP2A, PTPDC1, NAGK, PGM2L1, JAK1, IBA57, EPS15L1, PITPNA, BRMS1L, ZBTB4, RPL14, ERGIC2, KCND3, PPP6R3, YWHAZ, UBE2M, PTGFRN, ZNF706, FAXC, FKBP14, RSRP1, RUFY2, TP53INP1, CAVIN1, H3C15, TMOD3, GPR155, MYH9, ATXN7L3B, PTGIS, AGFG2, FBXO10, STK11, FOXK2, ABCA1, SLC16A9, TMEM100, ZBTB7A, U2SURP, SMG7, MORF4L1, CDC16, SND1, UNKL, SFXN5, SACS, KMT2B, HAUS8, PHF10, ANG, WWC1, GRPEL2, RFXANK, DCAF8, ZNF786, PLEKHA1, THEM4, UGCG, HIP1, RB1, RAB5B, IRAK4, RNF44, RRN3, VDAC1, TGOLN2, SPTBN1, SPTLC2, EZH1, LIX1L, FOXC1, CYLD, ZCCHC14, CCP110, SLC12A6, JUN, TRAPPC10, CASP2, PRRG4, ABHD15, CCNG2, ITPKB, KRT10, ZNF681, SASH1, CD46, HS3ST1, NUDT3, MFN1, RFXAP, CAV1, DNAL1, KIAA1191, F2RL3, LGSN, ANAPC5, SMAD6, LY6G5B, ABI2, BTN3A2, ANKRD52, NFKBIA, SLK, ATAT1, SLC22A23, HIF1AN, SKI, TWF1, RMND1, MCL1, HARS1, DNAAF10, PPP1R12B, NPAT, PPTC7, SERF1A, COX6B1, TRIM8, GRSF1, LZIC, MAN2B2, ACAP2, EFCAB14, VPS50, SLC28A1, SLCO5A1, C9orf40, NUP153, PLS1, ZNRF3, FBXO48, SAMD9L, NCAPD2, ATP1B3, ASB16, TMEM64, MED12L, ZNF813, SYNPO2L, ZBTB9, MTMR3, PRKAR1A, FOXQ1, RNF220, PDZD11, TFAM, CEP97, MICALL1, PURA, TRIM37, ZDHHC20, BSCL2, IP6K1, BNIP2, MFN2, SUGP1, C1orf50, ITGB8, EZH2, PCLAF, NBL1, NRIP3, TNFAIP1, PDE4C, CAPN15, UBE2O, MOB1A, ZNF143, ASF1A, MAN1C1, TLR7, DUSP2, CTSS, ATG14, DDI2, CRTC3, SLC4A7, IKZF4, FAM89A, IFNAR2, NUP98, NOB1, FAAP24, DNAJC27, LSM3, LRRC58, MOSMO, CENPQ, MLLT6, HK1, BLOC1S3, VPS13C, SCD, UBAP2L, IGF2, STC2, NME6, WDR26, KIF6, SLC25A33, LRP12, RPS27A, HMGB1, NAA50, NUGGC, RPRD2, SEC23A, TIPE1, ZFYVE9, SPRED1, PDGFB, MAP3K14, NONO, CREB1, EIF5A2, YY1, MXD1, ZNF217, CRK, GDF11, DNAJB13, PRKCI, RNF115, AKTIP, ZNF347, SLC2A4, GTF2IRD2B, BCAS4, NKIRAS1, DMKN, GLO1, LRPAP1, GINS4, E2F2, METTL8, TM4SF5, LATS2, SALL3, CYBRD1, CDC37L1, REV1, ZMYM1, HDGF, WSB1, UXS1, SNTB2, XIAP, DCBLD2, STK11IP, PRUNE2, RPS6KA5, POLR3F, HSPA4L, SLC30A7, CCDC71L, PRKCB, TMEM38A, PIGO, HCCS, MAD2L1, KLHL36, OXR1, APOH, TYSND1, ZNF770, NSD2, PURB, ZFP91, FOXA1, UBC, ADAR, ZFYVE21, SRCAP, LDHD, GOLGA2, NPM1, SLC1A5, CCDC30, EIF2B2, TTPAL, CLIC4, LUZP1, CRELD2, KLHDC2, ZC3H12C, CCDC137, ACTR2, ACSL4, ISY1, FRMD6, RBM20, ARID4B, QRFPR, BBX, ANKRD13C, PIP4K2C, ZNF446, RPL9, RBM23, PPM1H, SQSTM1, FEM1C, ARPC2, F2RL1, FOXRED2, SLC6A4, GTF2IRD2, ANKRD29, CRISPLD2, TNIP3, PHF6, CCL1, TRAPPC14, REV3L, PLXNA1, GBF1, OLAH, LPGAT1, SP2, STAC2, SNAPIN, RRAGD, MAPRE3, PLRG1, EIF4H, RACGAP1, ORMDL3, E2F1, TENT5C, APLP2, EFCAB11, MYPN, MICB, ZMAT3, ANKRD50, ZBTB33, ELOC, ICAM4, SRPK1, ADD1, ZRANB1, AAK1, UBR5, FOXK1, KLHL28, DYNC1LI2, TMEM245, MKNK2, SET, NR3C1, ZNF780A, CTC1, ADAT2, CHSY1, GNPTAB, ITGB1, F2R, FOXO3, PTGER4, TSKU, CCSER2, SORCS2, RLIM, PRICKLE4, CCDC125, PCID2, PBRM1, H3C2, NIN, N4BP2L2, FAHD1, ARHGAP32, HEG1, PHLPP2, ICMT, MAP7, KAT2B, ZNF805, CKAP2, ABHD2, MECP2, POLQ, ZNF280B, EIF4A2, TENT4B, SLC9A6, LIMA1, ZNF148, UBR1, PIWIL2, SLC35F5, SAMD8, MARK2, GRAMD1A, SPOPL, CD47, MYO1D, PRR14L, ABHD18, SMAD7, SMAD5, TMEM196, RAB11FIP1, GPATCH2, DVL3, TNFRSF10B, PTGR3, NR2F6, ZIC5, DENND11, QKI, CYB5A, CMPK1, EIF2S1, BAZ2A, ZBTB6, TBC1D17, CRY2, KIF23, ARHGEF18, PIK3R2, SIKE1, RHEBL1, ATG2B, PAK6, UBOX5, HLA-F, CD28, GNB4, NR2C2AP, SYBU, GPR137C, WDR89, MED17, ARHGEF7, TANC1, MAP3K4, MSMO1, CNKSR3, NUAK1, SOCS5, ZBTB37, WIZ, FAF2, WAC, FBXL3, RAP2C, MANEAL, UNK, CBX8
Column: Data_Sheet_1.xls-hsa-miR-93-5p-Target_Gene
Caption: predicted 904 miR-155-5p target genes, 262 miR-18a-5p target genes, and 1220 miR-93-5p target genes (**Supplementary Table 2**)  Click here for additional data file

Genes (23): MAPK1, SMAD2, GAPDH, IL6, CTNNB1, HSPA8, ESR1, CCND1, SMAD4, UBC, CASP3, CCT6A, PTEN, POLR2A, CDC20, STAT3, TP53, ATM, JUN, EGFR, RPS27A, AKT1, MYC
Column: fgene-12-663110.nxml--Gene_symbol
Caption: picked out the top 10 hub genes on the basis of the node degree (**Table 1**)  Hub genes identified in the PPI interactionhsa-miR-155-5pAKT1EGFRMYCCTNNB1JUNIL6PTENCCND1STAT3CASP3hsa-miR-18a-5pTP53UBCCDC20ESR1CCT6AATMSMAD2SMAD4hsa-miR-93-5pRPS27AGAPDHMAPK1HSPA8POLR2A

Paper: PMC8063111
